Paper: PMC4251871
Source: Rummagene, which extracts columns of genes from supplementary tables. Genes are given as human symbols even where the study used another organism, and not in the table's order.

Column: v1.xml-Table_1-Gene_Symbol
Genes (23): OASL, GBP1, DDIT4, IFITM3, MOV10, IRF7, IFITM1, IFI6, IRF1, ISG20, IFIT1, OAS1, PLSCR1, TRIM14, DDX60, IFIT3, MS4A4A, NOS2, ADAR, NT5C3A, SSBP3, IFI44L, IFI27
